Paper: PMC11118181
Gene lists read by software from the paper's tables and supplementary files (Rummagene). Names were converted to human gene symbols, whatever the organism studied; row order is not kept.

Column: biomolecules-14-00541.nxml-Table_9-HUB_Protein
Genes (7): EGF EGFR GRB2 HRAS PIK3CA PIK3R1 SRC

Column: biomolecules-14-00541.nxml-Table_9-Bottleneck_Protein
Genes (7): EGFR HSPA5 MTOR SEC13 SEC61A1 SRC VAMP2

Column: biomolecules-14-00541.nxml-Table_10-Human_Target
Genes (5): EGFR PIK3R1 PIK3R2 PIK3R3 SRC
